Paper: PMC13216850
Gene lists read by software from the paper's tables and supplementary files (Rummagene). Names were converted to human gene symbols, whatever the organism studied; row order is not kept.

Column: Supplementary_Data5.xlsx-Cut-off_3patients-Unnamed_2
Genes (16): ARHGEF16, CABLES2, CLPTM1L, EP300, IRX2, LAMA5, MEGF6, RPS21, SLC12A7, SLC6A18, SLC6A19, TERT, TP73, TPRG1L, WRAP73, ZNF469

Column: Supplementary_Data5.xlsx-Cut-off_3patients-Unnamed_3
Genes (1139): AARS2, ABCA13, ABCA6, ABCA8, ABCA9, ABCC4, ABI2, ACACA, ACKR1, ACOT1, ACSM1, ACSM2A, ACSM2B, ACSM5, ADAM10, ADAMTS12, ADCK1, ADCK5, ADCY1, ADCY8, ADCYAP1R1, ADGRD1, ADGRF1, ADGRF4, ADGRF5, ADORA1, AEBP1, AFF2, AFF4, AHNAK2, AIM2, AIMP2, AJUBA, AK6, AKAP10, AKAP12, ALDH6A1, ALDH7A1, ALK, ALKBH1, AMN, AMPH, ANKMY2, ANKRD13C, ANKRD33B, ANKRD55, ANKRD60, ANKRD61, ANKRD66, ANLN, ANO10, AOAH, AP4E1, AP4S1, APCDD1L, APCS, APOBEC2, APPBP2, AQP1, ARF4, ARGFX, ARHGAP22, ARHGEF11, ARHGEF3, ARHGEF37, ARHGEF7, ARHGEF9, ARL11, ARL17A, ARL17B, ARNT2, ARPP21, ARRDC3, ASCL5, ASIC4, ASPG, ASPSCR1, ASTN1, ATF6, ATMIN, ATP1A2, ATP1A4, ATP2B2, ATP2B3, ATP5MK, ATP7A, ATXN3, ATXN7, BAHCC1, BAZ1A, BBOF1, BBS9, BCAS3, BDP1, BGN, BHLHE23, BHMT, BMP7, BMPER, BMPR2, BNC2, BOD1L2, BOP1, BRINP2, BRINP3, BRMS1L, BZW2, C10orf71, C14orf93, C16orf46, C17orf75, C17orf78, C4orf50, C5orf24, C6orf89, C7orf25, C7orf57, CA10, CAB39L, CACNA1C, CACNA1E, CACNA1S, CACNG4, CACNG5, CADM3, CALN1, CAMK1G, CAMK2B, CAMLG, CARF, CASQ1, CATSPERQ, CBLN1, CCDC125, CCDC170, CCDC171, CCDC188, CCDC190, CCDC57, CCDC66, CCN4, CCNB1, CCNB2, CCNQ, CCPG1, CCT6A, CD1D, CD48, CD79B, CD84, CD93, CDADC1, CDC14C, CDC42BPB, CDC42SE2, CDC5L, CDCA4, CDH1, CDH13, CDH22, CDH8, CDK12, CDK5R2, CDK7, CELF2, CELF4, CENPH, CENPI, CENPV, CENPX, CFAP20DC, CFAP45, CFAP54, CFAP61, CFAP65, CFL2, CHAF1B, CHAT, CHCHD2, CHCHD6, CHCT1, CHL1, CHMP6, CHP1, CHPF, CHTF8, CIITA, CIMIP1, CINP, CKAP2, CLASP1, CLBA1, CLDN10, CLEC18B, CLIC5, CLSTN2, CNGA2, CNOT1, CNPY1, CNTLN, CNTN4, COA1, COBL, COG6, COG8, COL1A1, COL22A1, COL4A1, COL4A2, COL6A5, COMMD5, COMMD6, COQ6, CPEB3, CPLANE1, CPNE5, CPSF1, CPSF2, CRB1, CRCT1, CRMP1, CRP, CRYBA2, CRYZL2P-SEC16B, CSH1, CSHL1, CSNK1A1, CST1, CST2, CST3, CST4, CST8, CST9, CST9L, CT45A2, CT45A5, CT45A6, CT45A7, CT45A8, CT45A9, CTDSPL2, CTIF, CTPS2, CYB5B, CYC1, CYP11B1, CYP11B2, CYP20A1, CYP39A1, DAAM2, DBNL, DCAF1, DCAF12, DCAF4, DCAF8, DCPH1, DCXR, DDC, DDR2, DDX46, DEFA1, DEFA1B, DEFA3, DEFA5, DENND2A, DENND4C, DENND5A, DENND6A, DEPTOR, DERPC, DES, DGAT1, DGKB, DHX40, DIMT1, DIPK1A, DLGAP1, DLGAP2, DLX3, DLX4, DMXL1, DNAAF11, DNAAF4, DNAH12, DNAJB6, DNAJC12, DNM3, DNPEP, DOP1B, DPP10, DPP6, DPPA2, DPPA4, DRC5, DRGX, DSE, DTWD2, DUS1L, DUSP14, DUSP23, DUSP26, EAPP, EBPL, EDARADD, EDN2, EEF1D, EEFSEC, EEPD1, EFCAB13, EFCAB5, EFR3A, EGFR, EIF2AK1, EIF2S3, EIF3J, EIF5, ELF1, ELMO1, EMP1, EN1, EN2, ENPP4, ENPP5, ENTPD3, ENTPD5, ENTR1, EOGT, EOLA2, EPDR1, EPHB1, ERC2, ERCC4, ERCC6, ERN1, ERO1A, ESRRG, EXD1, EXOC3L4, EXOSC4, FADS6, FAM117B, FAM135B, FAM13B, FAM161B, FAM170B, FAM177A1, FAM78B, FASN, FATE1, FBRSL1, FBXL20, FBXL6, FBXO36, FBXO40, FBXW10, FCER1A, FCGR2A, FCGR2B, FCGR2C, FCGR3A, FCGR3B, FCRL3, FCRL4, FCRL5, FCRL6, FCRLA, FDXR, FERMT2, FEV, FHIT, FIGNL1, FLG, FLG2, FOCAD, FOXA2, FOXO3B, FOXP1, FOXP4, FRS3, FRYL, FZD10, GABPB1, GABRE, GALNT2, GALNT9, GCK, GCSH, GDF10, GDF2, GDPD1, GEMIN2, GH1, GHRHR, GINM1, GJA5, GLDC, GLG1, GLI2, GLI3, GLT8D1, GML, GMPPA, GNAS, GNL3, GNPNAT1, GOLM2, GOT2, GPAA1, GPBP1, GPIHBP1, GPR132, GPR139, GPS1, GRB10, GRID1, GRIN2A, GRIN2B, GRIN2C, GSDMD, GSR, GTF2E2, GTF2H2, GTF2H2C, GTF2H2C_2, GTF3C6, HAS3, HAUS2, HAUS4, HAUS6, HDAC4, HDAC9, HEATR4, HEATR5A, HECTD1, HECW1, HELLS, HERPUD2, HGH1, HHLA1, HINT1, HIVEP3, HNRNPA1L2, HRNR, HS6ST2, HSD17B7, HSF1, HSFX4, HSP90AB1, HSPA6, HUS1, ICA1, ICA1L, ICAM2, IDE, IFI16, IFT74, IGFBP1, IGFBP3, IGFN1, IGSF8, IGSF9, IHH, IKZF1, IL6ST, INA, INHA, INHBA, INMT, INPP5E, INSRR, IP6K3, IPO11, IPO7, IQSEC1, ITFG1, ITGA3, ITPRID1, JAG2, JMJD1C, JMY, KANSL1, KATNA1, KBTBD6, KBTBD7, KCNAB1, KCNC1, KCNJ10, KCNJ9, KCNK9, KCNN3, KCNQ3, KDM4C, KGD4, KHDRBS2, KHDRBS3, KIAA1217, KIAA2012, KIF11, KIF16B, KIF26A, KIF26B, KIF2A, KIF6, KIRREL1, KLF5, KLHL15, KPLCE, KPNA3, KPRP, KSR2, L2HGDH, LAD1, LAMB3, LATS1, LBHD2, LCE1F, LCE2A, LCE2B, LCE2C, LCE2D, LCE4A, LCE5A, LCOR, LDHAL6B, LELP1, LEMD2, LHFPL6, LIN52, LINGO2, LMNB1, LMO7, LMX1A, LOXHD1, LRBA, LRFN2, LRP10, LRP11, LRRC18, LRRC19, LRRC37A, LRRC37A2, LRRC45, LRRC57, LRRC71, LRRC72, LRRN1, LY6D, LY6E, LY6H, LY6L, LY86, LY9, LYNX1, LYNX1-SLURP2, LYRM7, MACC1, MACROD2, MAD1L1, MAF1, MAFA, MAGEA4, MAGI1, MAK16, MAP4, MARCHF7, MARCO, MARK3, MARVELD2, MATCAP2, MBNL3, MBTD1, MCU, MDFI, MED1, MELK, MEP1A, METTL16, MIB1, MICU1, MINDY2, MINDY4, MKLN1, MLLT3, MLN, MMD, MMP14, MNDA, MOB3B, MOCS1, MORC3, MORN1, MROH1, MROH6, MRPL14, MRPL32, MRPL52, MRPS18A, MRTFB, MSI2, MTM1, MTREX, MTRF1, MUC2, MUC5AC, MUC5B, MUC6, MYCBP2, MYEOV, MYL7, MYMX, MYO1E, MYO3A, MYO5B, MYOD1, MYOG, MYOM2, MYT1, MYT1L, N4BP2, NAIP, NAPRT, NBEAL1, NCOR2, NCR2, NDUFAF1, NDUFAF8, NDUFB1, NEDD4L, NEK4, NELL1, NFE2L3, NFKBIA, NFKBIE, NFYA, NHEJ1, NIP7, NIPSNAP2, NME1, NME1-NME2, NME2, NME5, NME8, NMNAT3, NOP58, NOS1AP, NOTCH1, NPC1L1, NPEPL1, NPIPB15, NPSR1, NRG2, NRXN3, NSF, NSRP1, NTRK1, NTRK3, NTSR1, NUDCD3, NUDT14, NUDT15, NUF2, NUFIP2, NUMB, NUP43, NUP88, NUSAP1, NXPH1, NYX, OARD1, OBSCN, OBSL1, OC90, OCIAD1, OCLN, OIP5, OLFML2B, OPHN1, OPLAH, OPN5, OPRK1, OR10J1, OR10J4, OR10J5, OR10K1, OR10K2, OR10R2, OR10T2, OR6K3, OR6K6, OR6N1, OR6N2, OTOG, PAPPA2, PARPBP, PAX3, PBRM1, PBX1, PCGF6, PCMT1, PCTP, PDE12, PDE1C, PDF, PDK2, PDS5A, PEA15, PEAR1, PEX10, PFKP, PGAM2, PGBD3, PGC, PGLYRP4, PHACTR3, PHAX, PHF14, PHKG1, PIBF1, PIERCE2, PIGB, PIGBOS1, PIGL, PIGM, PIK3CB, PINX1, PIWIL1, PKD1L1, PKD1L2, PKP1, PLA2G7, PLAA, PLCL2, PLIN2, PLPP1, PLXNA1, PMEPA1, PMPCA, PMS2, PMVK, PNMA6F, PNN, POFUT3, POLD2, POLE2, POLM, POLQ, POM121L12, POU6F2, PPFIA4, PPIL1, PPIL4, PPM1D, PPP1R17, PPP1R9B, PPP2CB, PPP2R3C, PPP2R5E, PRICKLE4, PRKCA, PRKN, PRMT5, PRORP, PROX1, PRPS1L1, PRPSAP2, PRR11, PRR29, PRR9, PRRG3, PRSS1, PRSS2, PSMA2, PSMA6, PSMC6, PSPH, PTCHD3, PTCHD4, PTGR2, PTPRD, PTPRK, PTPRM, PTPRN2, PTPRT, PUM1, PYDC5, PYHIN1, QTGAL, RAB11FIP3, RABEP1, RAC3, RAD17, RAD54B, RAD54L2, RALA, RALGAPA1, RALGAPA2, RANBP1, RAPGEF2, RBFOX1, RBL2, RBM23, RBM25, RBP1, RBP2, RBP3, RCAN2, RCBTB1, RCOR1, REM2, RER1, RFLNA, RFNG, RGS4, RGS5, RGS9, RGSL1, RHBDL3, RHOT1, RHPN1, RIMBP2, RIOX1, RMND1, RNF111, RNF122, ROBO2, RPF2, RPH3A, RPL8, RPS6KB1, RPTN, RPTOR, RTF1, RTN4R, RUNX2, RXRG, S100A10, S100A11, S100A12, S100A7A, S100A8, S100A9, SALL3, SAMD14, SAR1B, SCAF8, SCIMP, SCN10A, SCN11A, SCN4A, SCN5A, SCRT1, SCX, SDK1, SEC16A, SEC16B, SEC23A, SEC24A, SEC61G, SEPTIN7, SERF1A, SERF1B, SERINC5, SFRP4, SGCA, SGPP1, SGPP2, SH3RF3, SHANK2, SHARPIN, SHCBP1, SHH, SHISA9, SKA2, SKI, SLA, SLAMF1, SLAMF6, SLAMF7, SLAMF8, SLAMF9, SLC16A14, SLC17A9, SLC24A3, SLC25A15, SLC25A26, SLC25A27, SLC29A1, SLC30A5, SLC35B2, SLC38A10, SLC38A12, SLC38A7, SLC38A9, SLC39A4, SLC4A3, SLC52A2, SLC6A1, SLC6A11, SLC6A4, SLC8A3, SLIRP, SLIT3, SLTM, SLURP2, SMARCC1, SMG8, SMIM14, SMIM21, SMIM38, SMN1, SMN2, SMOC1, SMYD3, SNAP23, SNAPC4, SNTB2, SNTG2, SNW1, SNX13, SNX29, SNX6, SORCS3, SOS2, SOSTDC1, SOX1, SPAG9, SPATA46, SPATC1, SPATS1, SPCS1, SPECC1, SPEG, SPEGNB, SPG11, SPMIP10, SPMIP2, SPMIP4, SPPL2A, SPPL3, SPRR2E, SPRR2F, SPRR2G, SPRY2, SPRYD7, SPTLC2, SPTSSA, SRP54, SSH2, SSTR4, ST18, ST8SIA2, STAG2, STARD3NL, STK11IP, STK17A, STK3, STRN3, STYX, SUCLA2, SUGCT, SUMF2, SUMO1, SUN3, SUPT3H, SUZ12, SYAP1, SYNDIG1, SYNE2, SYTL3, TADA2A, TAF5, TAF9, TAGLN2, TANC2, TANGO6, TAOK1, TASOR, TBC1D12, TBC1D4, TBC1D5, TBCD, TBL1XR1, TBX2, TBX4, TCAF2, TCAIM, TCF4, TCHH, TCHHL1, TDRD6, TECPR2, TEK, TENM2, TENT2, TEPSIN, TERF2, TET1, TFEB, TG, THBD, TIAM2, TIGIT, TLE1, TMC1, TMED6, TMEM100, TMEM106B, TMEM114, TMEM117, TMEM132C, TMEM132D, TMEM151B, TMEM178B, TMEM192, TMEM198, TMEM273, TMEM35A, TMEM41B, TMEM63B, TMEM9, TMF1, TNNI1, TNNT2, TNR, TNS1, TNS3, TOLLIP, TOP1MT, TPH2, TPO, TRAF3, TRAK1, TRAPPC6B, TRAPPC8, TRAPPC9, TREM1, TREM2, TREML1, TREML2, TREML4, TRHDE, TRIM37, TRIM60, TRIO, TRIP12, TRMT2B, TRPM7, TSHZ1, TSHZ3, TSPO2, TTC34, TTC39B, TTI2, TTN, TUBD1, TVP23B, TXLNG, TXNDC15, TXNRD1, UBA3, UBAP1, UBAP2, UBE2H, UBE2K, UBXN8, UCHL3, ULK2, ULK4, UNC5CL, UPP1, USH1C, USH2A, USP13, USP42, USP50, USP8, UTP25, UTP4, UTP6, VEGFA, VMP1, VOPP1, VPS13B, VPS28, VPS36, VPS41, VPS4A, VSIG8, VSTM2A, VSTM4, VWC2, WBP4, WDFY4, WDR12, WDR37, WDR5, WDR7, WDR70, WDR89, WDR97, WNT7A, WNT8A, WWP2, XIAP, XKR6, XRN1, XYLT1, YAE1, YKT6, ZBTB18, ZBTB2, ZBTB20, ZC3H11B, ZC3H12D, ZC3H3, ZC3HC1, ZCCHC10, ZDHHC8, ZFAND5, ZFAT, ZFYVE1, ZNF106, ZNF207, ZNF250, ZNF251, ZNF275, ZNF34, ZNF407, ZNF410, ZNF488, ZNF516, ZNF517, ZNF536, ZNF594, ZNF664-RFLNA, ZNF7, ZNF750, ZNF839, ZPBP

Column: Supplementary_Data5.xlsx-Cut-off_3patients-Unnamed_5
Genes (65): ACTRT2, ADARB2, ADGRA1, ADGRB1, ARC, ARFGAP1, ARHGAP39, ARHGEF10, BAIAP2, BIRC7, C1QTNF8, C8orf82, CACNA1H, CDH4, CEP131, CFAP46, CHRNA4, COL20A1, EDN3, FOXH1, GATA5, GPR20, GPT, HES5, INPP5A, JRK, KCNQ2, KIFC2, LMF1, LMTK1, LRRC14, LRRC24, LY6K, LYPD2, MAEA, MROH5, NKAIN4, NKX1-1, NKX6-2, PANK4, PLCH2, PLXNA4, PPP1R16A, PRDM16, PSAPL1, PSCA, PTP4A3, PVALEF, RBBP8NL, RBFOX3, RECQL4, SLC33A2, SLCO4A1, SLURP1, SORCS2, SOX8, SSTR5, THEM6, TNFRSF14, TONSL, TSNARE1, UVSSA, YTHDF1, ZFTRAF1, ZNF831

Column: Supplementary_Data5.xlsx-Hallmarks-Unnamed_1
Genes (97): ADCYAP1R1, ADGRD1, ADGRF4, AIMP2, ALK, ALKBH1, APPBP2, ARHGAP22, ATXN3, CAMK2B, CCNB1, CCNB2, CCPG1, CDC5L, CDK12, CDK7, CENPX, CFL2, CHAF1B, CHL1, CINP, COL4A1, COL4A2, DAAM2, DDR2, EAPP, EEPD1, EGFR, ERCC4, ERCC6, FHIT, FZD10, GABRE, GLI2, GRIN2A, GTF2H2, GTF2H2C, GTF2H2C_2, HDAC4, HINT1, HSF1, HSP90AB1, HSPA6, HUS1, IGFBP3, ITGA3, JMY, LAMB3, LATS1, MACC1, MYOD1, NCOR2, NFYA, NHEJ1, NOTCH1, NRG2, NTRK1, OPN5, OR10T2, OR6N1, PARPBP, PAX3, PBRM1, PDF, PFKP, PIK3CB, PKP1, PLPP1, PMS2, POLD2, POLE2, POLM, POLQ, PPM1D, PRSS2, RABEP1, RAD17, RAD54B, RALA, RCAN2, RNF111, RPS6KB1, RXRG, S100A11, SFRP4, SHANK2, SLC6A4, STAG2, SUMO1, TAOK1, TBL1XR1, TLE1, TRIP12, UBXN8, UNC5CL, USP8, XIAP

Column: Supplementary_Data5.xlsx-Hallmarks-Unnamed_2
Genes (24): ADGRA1, ARC, ARHGAP39, BAIAP2, BIRC7, CACNA1H, CDH4, CEP131, EDN3, EP300, GPR20, GPT, HES5, LAMA5, MAEA, PLCH2, PLXNA4, PRDM16, PSAPL1, SLURP1, SOX8, TERT, TNFRSF14, TP73

Column: Supplementary_Data5.xlsx-Hallmarks-Unnamed_3
Genes (6): ADGRB1, CHRNA4, RECQL4, SSTR5, TONSL, UVSSA
